Source: Rummagene, which extracts columns of genes from supplementary tables. Genes are given as human symbols even where the study used another organism, and not in the table's order.

Genes (21): ABCA12, ALOX12B, ALOXE3, B4GALNT1, CERS1, CERS2, CERS3, CERT1, CYP4F22, DEGS1, ELOVL1, ELOVL4, FA2H, KDSR, PNPLA1, SDR9C7, SGMS2, SPTLC1, SPTSSA, ST3GAL3, UGCG
Column: JIMD-48-0.nxml-TABLE_1-Gene

Genes (9): ABCA12, ALOX12B, ALOXE3, CERS3, CYP4F22, PNPLA1, SDR9C7, SLC27A4, UGCG
Column: JIMD-48-0.nxml-TABLE_2-Ichthyosis

Paper: PMC11730260
